Source: Rummagene, which extracts columns of genes from supplementary tables. Genes are given as human symbols even where the study used another organism, and not in the table's order.

Genes (277): AAAS, ABL1, ACHE, ADA, ADRM1, ALKBH2, APEX1, APEX2, APRT, AURKA, AURKB, BARD1, BCAM, BCL3, BIRC5, BLM, BRCA2, BRF2, BUB1, CCNA2, CCNB2, CCNF, CCNO, CD209, CDA, CDC20, CDC25A, CDC34, CDC45, CDC6, CDCA5, CDCA8, CDK4, CDKN1A, CDKN2C, CDKN2D, CDKN3, CDT1, CEBPG, CENPA, CENPF, CHAF1A, CHAF1B, CHMP1A, CHTF18, CKS1B, CMPK2, CRY1, CSNK1E, CTCF, DCLRE1B, DDIT3, DDX39A, DGCR8, DMD, DSP, DTYMK, DVL1, DYRK2, E2F1, E2F2, E2F3, E2F4, E2F8, EDF1, EDN2, EIF5A, EME1, ENDOV, ERCC1, ERCC2, ERCC5, ESPL1, EWSR1, EXO1, EZH2, FAAP100, FAAP24, FABP5, FANCA, FANCD2, FANCE, FANCG, FEN1, FOXN3, GADD45A, GADD45G, GASK1B, GINS2, GINS3, GPX4, GTF2F1, GTF2H2, GTF2H4, GTF3C5, GUK1, H2AX, H2AZ2, HIRA, HMGA1, HMGB2, HMGB3, HMGN2, IGF1, IGHMBP2, ILF3, IMPDH2, INCENP, ITGB7, ITPA, JPT1, KAT5, KIF11, KIF20A, KIF22, KIF2C, KIF4A, KIFC1, KMT5A, KNL1, LIG1, LIG3, LMNB1, MAD1L1, MAD2L1, MAD2L2, MAP3K14, MAPK12, MARCKS, MBD3, MCM2, MCM3, MCM5, MCM7, MDC1, MGMT, MKI67, MMS19, MPG, MSH4, MT2A, MTFR2, MUS81, MUTYH, MYBBP1A, MYBL2, MYC, N4BP2, NASP, NCAPH2, NDC80, NEIL1, NEIL3, NEK2, NELFB, NELFE, NME3, NME4, NOLC1, NSD2, NT5C, NT5M, NTHL1, NUDT1, NUDT3, NUMA1, ODC1, OGG1, OPRK1, ORC1, PARP2, PCBP4, PDE4B, PIMREG, PLK1, PLK4, PML, PNKP, PNP, POC1A, POLD1, POLD2, POLD4, POLE, POLE2, POLG, POLG2, POLL, POLM, POLQ, POLR1H, POLR2A, POLR2E, POLR2F, POLR2G, POLR2I, POLR2J, POLRMT, PPP1R15A, PRC1, PRMT5, PTMS, PTTG1, RACGAP1, RAD23A, RAD51, RAD51D, RAD54L, RAD9A, RARG, RBM14, RDM1, RECQL4, REPIN1, RFC2, RFC3, RNASEH2A, RPA1, RPA4, RTKN2, RUVBL2, SAC3D1, SFPQ, SLC38A1, SLC7A1, SLC7A5, SMARCC1, SMC1A, SMO, SNAPC4, SSRP1, STIL, STMN1, SUPT5H, SUV39H1, TACC3, TAF1C, TAF6, TARBP2, TCEA1, TDG, TENT4A, TGFB1, TIMELESS, TINF2, TLE3, TMPO, TNPO2, TOP3A, TOP3B, TP53, TP53I3, TP73, TPX2, TRAIP, TREX1, TREX2, TRIP13, TROAP, TYMP, UBE2C, UBE2S, UCK2, UHRF1, UPF1, USP11, VPS28, VPS37B, VPS37D, VTN, WRNIP1, XAB2, XPC, XRCC1, XRCC2, XRCC3, ZWINT
Column: can-22-0435_supplementary_data_5_suppsd5.xlsx-genes-Non-redundant_list_of_the_leading-edge_genes_padj_val_0_05_from_the_genesets_in_Suppl_File_4_used_to_make_the_DDR-TGFB_signature_geneset
Caption: Non-redundant list of the leading-edge genes and ToppFun pathway analysis from the genesets in Suppl. File 4 used to make the DDR-TGFB_signature geneset  Click here for additional data file

Paper: PMC9755965
